Paper: PMC3585855
Gene lists read by software from the paper's tables and supplementary files (Rummagene). Names were converted to human gene symbols, whatever the organism studied; row order is not kept.

Column: 1471-2148-13-25.nxml--Name
Caption: Two mitochondrial (cytochrome b and control region) and eleven nuclear loci [recombination activating gene **1**]  Genetic diversity indices from two mitochondrial and eleven nuclear loci examined in this studyNuclearD2D8T36X-srcRag1GNG13G6PDUNGPOLBFEN1TP53mtDNAcytbD-loop
Genes (8): DIO2, FEN1, G6PD, GNG13, POLB, TP53, UBA7, UNG
